Paper: PMC5362953
Gene lists read by software from the paper's tables and supplementary files (Rummagene). Names were converted to human gene symbols, whatever the organism studied; row order is not kept.

Column: srep44988-s2.xls-Hoja1-GEN
Caption: Supplementary Dataset 1
Genes (282): GLT8D1, ATOSA, H3C8, TOMM20L, USE1, SLC20A2, HINT3, CREB5, PYGO1, PLA2G7, PTMA, COL4A1, NRIP1, H2AC7, PDP2, MANSC1, CSF1, AGAP9, SACK1D, FLRT3, B3GNT5, RFXANK, SNX1, TGFBR1, PITX2, SLC17A4, KRT27, C3AR1, PDE4C, ID2, SLC19A2, FOXM1, CCPG1, GNG11, GPRIN1, DDX11, GAS1, CELA2A, PTGER2, COPZ2, ITGA5, ERN1, H2BC14, LRRC8C, CDC23, DHPS, ZNF423, H4C4, LOXL2, ZKSCAN1, H4C6, SERPINB5, INTS6L, MRTFA, ZNF184, RNF130, LIPT1, H4C3, SCN1B, TMEM45B, DNM3, HYAL2, COL6A1, MARCKS, COL12A1, POMT2, FOXA2, AKR1B1, H1-2, HMGN3, NPR3, COL1A2, GSTA5, HMBOX1, H2AC8, ICA1, PARP8, PLEC, BMP7, H1-1, SEL1L, MIF4GD, H2AC12, GAP43, PDK3, GAST, H2AC14, KCTD12, PPM1K, CAPN1, ZBTB45, GMIP, GPR12, LRRC41, NAP1L2, LIX1L, MAGEL2, IDO1, TMEM126B, IRAK1BP1, LUC7L, TNIK, ITGB6, CRLF1, NECTIN3, AKAP8L, EDN1, BFSP1, MED7, CYP3A43, PLCB1, COXFA4L3, BHLHE40, WASL, RNF146, SEC24A, GNAI3, EVA1A, EGR1, NR4A2, H2AC21, ST3GAL2, CDK3, SFPQ, AMN1, DKK1, SERTAD3, H2BC26, MACC1, PXYLP1, BLCAP, PALLD, H3C4, GLCE, MCU, ARL14, H2AC15, RAB15, SLC35D2, H2BC5, PLEKHA5, DTWD1, H2BC15, PLPP1, H4C13, PDGFRA, CYSTM1, SYTL2, ENAH, BRPF1, TIA1, ARL6, CCSER2, MYL2, H4C2, CMTM8, ZAN, LRRC45, ABCB1, LRRK2, RSF1, A2ML1, H4C14, CAND1, GCOM1, GPI, KRT7, TVP23B, KLF14, HNRNPU, PODXL, SOX5, LXN, ARHGAP21, GUK1, TWIST1, IFIH1, HMGA1, PABIR1, TBXAS1, H3C7, LAMA4, SLURP1, ALKBH3, ANK3, ORAI1, CHTF8, SCGB2A1, RNF103, AGR2, USF2, H2AC17, HTRA1, TRIM8, ID1, SIGLEC15, TBL1XR1, KRT33A, CHN1, YPEL5, MEX3B, EML1, LAMC2, STARD6, FBXO38, CDKN3, H4C8, ZNF618, H2AC4, SUSD3, TRIB2, TSPYL1, CDH1, PKP3, H3C15, PLAG1, LSM14A, ZEB1, CNOT8, CAMK2N2, PLEKHA8, NR4A1, MCUB, ACTL7B, A2M, LRRC49, DNAJB11, ZNF746, H4C9, HSD17B4, GTF2H2, PTPRB, H4C11, EDN2, UCP3, TAS2R4, CXCR4, HLA-DRB1, ETFRF1, TCF7L1, HERC1, H2BC11, CDH4, H1-4, H2BC3, MEMO1, FBRSL1, SHOC2, NCOA1, RABGGTA, DTNA, AGGF1, KRTAP4-11, MDM2, FAM114A1, HSPA1L, TFAP2A, ZFP69, LRFN4, PRKAR2B, TRIM5, IPO7, PDPN, CERS1, PCDHA6, NR5A1, ETV5, SPRY2, SEC16B, CHRNB2, PIGB, DUSP26, TUBGCP4, TIMP3, IFT27, QKI, IRF6, TFPI2, MGLL, H2AC20, CIITA, H3C2
